Paper: PMC7289988
Gene lists read by software from the paper's tables and supplementary files (Rummagene). Names were converted to human gene symbols, whatever the organism studied; row order is not kept.

Column: fbioe-08-00531.nxml--Target
Caption: high binding efficiency of cardiac targets, offer excellent signal amplification, and possess multiple functions. **Table 2**  Comparison of cardiac biomarker detection in developed immunoassayscTnINT-proBNPMBcTnTBNPFABPCK-MBVaspinGPBB
Genes (5): MB, NPPB, PYGB, TNNI3, TNNT2
